Paper: PMC8295375
Source: Rummagene, which extracts columns of genes from supplementary tables. Genes are given as human symbols even where the study used another organism, and not in the table's order.

Column: 41598_2021_94206_MOESM1_ESM.docx-1-Locus
Caption: Supplementary Information
Genes (49): ABCC9, ACTL9, ADCY5, ADRB1, APOLD1, ATAD2B, C20orf203, CDKAL1, CLDN7, CPA3, DTL, EBF1, EPAS1, ESR1, FCGR2B, FES, GNA12, GPR139, HHIP, HMGA1, HMGA2, IGF1, IGF1R, IGF2BP3, INS-IGF2, ITPR2, JAG1, KREMEN1, L3MBTL3, LCORL, LPAR1, MAFB, MLXIPL, MTNR1B, NRIP1, NT5C2, PEPD, PHF19, PLAC1, PLEKHA1, PTCH1, PTH1R, RB1, SLC45A4, SREBF2, STRBP, TBX20, TRIB1, ZBTB7B
